Paper: PMC10528754
Source: Rummagene, which extracts columns of genes from supplementary tables. Genes are given as human symbols even where the study used another organism, and not in the table's order.

Column: NIHMS1928352-supplement-MMC6.xlsx-DEGs-Top_DEG_in_human_recipient_High_mitochondrial_gene_cluster_removed_LogFC_0_5_Adjusted_p_0_05
Caption: canonical gene expression and were not distinguishable by Louvain clustering (Figures 7G and 7H; **Table S5**)
Genes (391): HSPA4L, DYNC2I1, PRDX5, PTGES3, LRRC36, DRC3, IFT57, NFKBIA, SUGT1, CCDC39, RPL34, RMDN1, RACK1, TRIM37, RPS3A, SERF2, CHCHD10, HSP90B1, KRT5, ITLN1, APP, MAP1B, DNAH9, KCNK12, TCEA3, SMC6, SCAND1, HNRNPA3, PLA2G4A, EIF5, IFT43, TMSB4X, SMC1A, RSPH4A, LYPD2, PRXL2A, RPL28, SRSF10, RPL32, DNAJC15, SNRPD1, DYNLL1, EEF1A1, H3C7, TST, DNAH12, DPY30, EZR, H2AC4, TUBA1A, TUBA4A, KIAA2012, TUBB4B, RPS3, TUBA1C, RPL11, RABGAP1L, H2AC11, RPL30, RPLP0, BBOF1, HSPA2, CIMAP3, RBM39, ACOT13, TMPO, HSPA5, MYH14, IFI35, CFAP20, KIF2A, YWHAH, TOP2A, IFT74, ENDOG, HMGB1, IFT172, CFAP43, RDH10, RP1, S100A10, AK7, PAIP2, ATP2A2, HOPX, TUBA1B, SRSF3, CCNB1, RB1CC1, ANP32E, RPS4X, CDC20, TPT1, PRR29, PHTF1, LRTOMT, STMND1, BPIFA1, EMP3, EFCAB10, BRD1, TMSB10, DYNC2H1, ELAPOR1, PSMC3IP, DDX5, HPR, SORL1, RPS11, RPS27A, AZIN1, ITLN2, SOD1, MSI2, HMGN2, RSPH9, AKIRIN1, RPL37, KREMEN1, ABI3BP, RPL13, PFN1, RPS20, NUCKS1, PTN, RPS5, LTF, RBBP7, ARL3, TOP2B, RETREG1, CTNNB1, CENPF, RAD21, CFAP263, WNK1, SLC23A2, H2AJ, DNAH3, KIF21A, HSP90AA1, STRBP, CDC14A, AHSA1, KTN1, YWHAE, ACSL3, LMNA, MLF1, CBX5, HIPK1, PPP1R14C, WBP11, MED19, KIF3A, CEP290, DNAJA1, CFAP144, TPM2, RPGRIP1L, RPS8, RPL36, UBA52, MT2A, EIF4G3, WFDC2, TMEM158, H2AC13, RPS19, GNAS, DEK, CYFIP2, CFAP57, RRBP1, MCEE, NUDC, RPL14, LGI2, TPPP3, SPMIP6, PDIA3, MYL4, ATP1B1, CCDC191, H2AC16, RPS24, RPL18A, ARHGAP5, ARL4A, MYOF, CLTC, ATP1A1, SEC14L3, ANP32B, CEP83, SMC2, HSP90AB1, JAG1, CHD4, HDLBP, ARFGEF1, SEM1, RPL15, H2AC25, NENF, MT3, HNRNPU, DNAH2, CDCA8, SF3B2, EML2, CEP126, PRDX4, CFAP141, RAN, SEC62, H3-3B, SPTBN1, SMC4, RPS9, VAPA, DNALI1, RPS14, PCM1, ALDH1A1, KIF11, DNAH6, CHPT1, SRPRA, FSD1L, PSMB6, SPA17, RPL5, KRT14, RPS18, RPS6, TPM3, RPL37A, UBE2B, RGS22, HNRNPA2B1, AKR1A1, SPAG6, CKS2, HP1BP3, CDHR3, CPEB4, NDUFAB1, ROCK1, KRT19, H1-5, AKAP9, PRDX1, TPM1, RPS15, SON, DYNLRB2, IFT81, HNRNPAB, KIF23, KRT17, RPL23, CALM1, DZIP1L, IRX5, RPLP1, SLC16A11, RPL27A, RPLP2, RPL24, HINT1, RPL36A, SELENBP1, RPL35, ACTB, IFT54, RPS12, HSPH1, ALCAM, SNRPE, DNAH1, LMNB1, KIF1B, TAX1BP1, CALM2, CFAP45, ACTN1, WNT4, B3GALT2, SET, HIPK3, ARL6IP1, ADIPOR2, ODAD2, ACTR3, RPS23, TTC36, IFT20, IFT88, RPL12, H2AZ1, GNG5, YBX1, JPT1, ENY2, CMTM8, TP53BP2, PAM, BASP1, HNRNPF, UBB, CALM3, SNRPF, TUBB, DNAJB13, RPL10A, CALR, LBH, EZH2, TOB1, H2BC15, CAPSL, FAU, RPS13, STMN1, H1-4, FKBP2, RPS21, H4C9, HMGB2, HECTD1, CLIC1, H3C13, PTMS, CP, PON1, TM9SF3, DRC4, NRDC, B9D1, RPL8, RSPH1, RPS28, DNAI1, ERICH2, RPS16, S100A4, AIG1, RPL19, APOE, DNAH5, SPAG16, RPS27, CFAP36, SPTAN1, SNTN, CKAP5, ALAS1, CTCF, SFPQ, SPEF2, EIF1, SRSF1, IGFBP5, OAZ1, MT1M, CCAR1, FTH1, CDKN3, EHF, KIFAP3, CLINT1, PTMA, ARHGAP18, H2AZ2, PLCB4, SFTPD, RFX3, NANS, TNKS2, SYNE1, TSGA10, RPL35A, GPX4, RPS7, DNAH7, DNAJA4, CFAP44, SPATA24, PRKAR2B, CNTRL
